Paper: PMC3500221
Gene lists read by software from the paper's tables and supplementary files (Rummagene). Names were converted to human gene symbols, whatever the organism studied; row order is not kept.

Column: 1471-2407-12-354.nxml--Gene_Symbol
Caption: Gene-clustering analysis of all differentially expressed genes (p < 0.001) by DAVID showed **3**  Gene-function analysis of all differentially expressed genes between PDAC xenograft SP and MP using DAVIDTCF7L1SNAI2CNOT4ZBTB10KLF12ZFPM2STAT4OSR2IKZF2PHF6ZFHX4SOX11CITED4ARNTLNFIBGATA1ETSLEF1HLA-DPB1MADCAM1TREM2EFNB2IGSF6LRFN5DSCAMJAM2MDGA1PKNOX2MEOX2SPICIRX2EMX2Number of genes463
Genes (37): ALOX5AP BCL2L11 CADM1 CD14 CD74 CTSA CTSC EFNB2 EMX2 EPC2 ERRFI1 ETS1 FASLG FGF7 FOXG1 GATA1 GRB10 INHBB IRX2 ITGB3 KITLG KLF12 LEF1 MADCAM1 MEOX2 NFIB PACSIN1 PKNOX2 PLA2G7 PRKCQ SNAI2 SOX11 STAT4 TCF7L1 TIE1 TREM2 ZAP70

Column: 1471-2407-12-354.nxml--Unnamed_1
Genes (31): BMAL1 CITED4 CNOT4 DSCAM EFNB2 EMX2 GATA1 HLA-DPB1 IGSF6 IKZF2 IRX2 JAM2 KLF12 LEF1 LRFN5 MADCAM1 MDGA1 MEOX2 NFIB OSR2 PHF6 PKNOX2 SNAI2 SOX11 SPIC STAT4 TCF7L1 TREM2 ZBTB10 ZFHX4 ZFPM2

Column: 1471-2407-12-354-S1.xlsx-Blad1-Gene_Symbol
Caption: performed on SP and MP cells sorted from 5 different xenograft tumours (see Table **1**)  Additional file 1: Table S1 Complete list of genes differentially expressed in the PDAC SP versus MP (p < 0.001)  Click here for file
Genes (117): ACAP1 ADGRL4 ALOX5AP APH1B ARG2 AUTS2 BCL2L11 BHLHE22 BMAL1 BTK C18orf54 CADM1 CCDC171 CD14 CD74 CFP CITED4 CNOT4 CPN2 CTSA CTSC DPYSL5 DSCAM DTNA EFNB2 ELMOD1 EMX2 EPC2 ERRFI1 ETS1 FAM184A FASLG FGF7 FLNC FOXG1 GADD45G GATA1 GJA1 GJC1 GPX7 GRB10 GREB1 HK3 HLA-DPB1 IFRD1 IGSF6 IKZF2 INHBB IRX2 ITGB3 JAM2 KCNC1 KITLG KLF12 LEF1 LRFN5 LTBP2 LYZ MADCAM1 MDGA1 ME1 MEOX2 MEX3A MPDZ NEFH NEUROD6 NFIB NKX2-1 NREP OSR2 PACSIN1 PAGR1 PDE7A PFKFB2 PGLYRP1 PHF6 PKNOX2 PLA2G7 PLAAT5 PLD4 PLEKHA2 PRKCQ PTX3 RASSF4 RNF128 RTTN SACS SAMD3 SAMD4A SELENOP SEMA6D SLC11A1 SLC15A3 SLC6A15 SMPD3 SNAI2 SOX11 SPIC STAB1 STAT4 STMN2 SYNGR1 TBX15 TBXAS1 TCF7L1 TIE1 TMPRSS6 TREM2 UCHL1 UNC45B UPP1 VGLL4 ZAP70 ZBTB10 ZFHX4 ZFPM2 ZP4
